Paper: PMC13741830
Gene lists read by software from the paper's tables and supplementary files (Rummagene). Names were converted to human gene symbols, whatever the organism studied; row order is not kept.

Column: ja6c12046_si_001.pdf-4-Atom1
Genes (12): PLAC8, CDK5RAP1, BBS9, MIEN1, POLR3H, POLR3G, NUCLEOLIN, POLR3F, CKLF, CD82, SUPT20H, TBL1XR1

Column: ja6c12046_si_001.pdf-5-Atom2_1
Genes (12): POLR3H, C5, BBS9, PLAC8, C2, C3, C6, POLR3G, SUPT20H, C4A, TBL1XR1, NUCLEOLIN

Column: ja6c12046_si_001.pdf-8-Atom2_1
Genes (5): C3, C2, C5, C4A, SUPT20H

Column: ja6c12046_si_001.pdf-8-Atom3_1
Genes (8): TBL1XR1, C4A, C6, C5, C2, SUPT20H, C3, POLR3G

Column: ja6c12046_si_001.pdf-18-Atom2_1
Genes (8): C3, NUCLEOLIN, POLR3H, C4A, C2, CDK5RAP1, C5, TBL1XR1

Column: ja6c12046_si_001.pdf-18-Atom3_1
Genes (8): C5, NUCLEOLIN, SUPT20H, C3, POLR3H, C4A, CDK5RAP1, C6
